Gene lists read by software from the paper's tables and supplementary files (Rummagene). Names were converted to human gene symbols, whatever the organism studied; row order is not kept.

Genes (15): IGF2 IGFBP3 IGF2BP3 GRB10 IGF2R PLAG1 IGF1 PEG10 SLC67A1 PEG3 CDKN1C IGF2BP1 DLK1 MEST PHLDA2
Column: ADVS-9-2100031-s004.xlsx-1563256407281135444-Gene_Symbol
Caption: Supplemental Table 3  Click here for additional data file

Genes (366): NOTCH2NLC IL36RN DSCAML1 GNPTAB DLK1 TMEM154 CNTNAP2 SDK2 SLC16A1 TMPRSS11F COL3A1 SAT1 ADCY7 SKIL ZBTB10 ATP2B4 ASPHD2 CDH4 AHNAK CROT TFAP2C TNS1 SYT8 NDRG1 GSTA4 TMEM88 ACADS HACL2 ALPK1 CCDC92B DPPA4 ANGPTL1 ARHGEF17 PWWP3B E2F8 PDZD2 CCN2 CDKN2C RAB27B RNFT1 HS6ST2 GRB14 SUSD6 DSP HSF4 FABP3 PALM3 ERP27 RYR2 CAST ALDH3B2 DOK3 CERCAM FBXO7 GRHL1 BICDL1 IGF2 ZBED6 STARD10 KLF5 TRIM55 RHOV SUN2 PPM1B GDPD3 MR1 CYP2S1 ZNF395 SPACA9 FN1 EVA1A AADAC RUNX1 CMYA5 NIBAN2 SLC51A DLGAP3 JCAD NEDD4 RAB7B SH2D4A ADGRV1 PPM1E CBX4 HES1 GMDS USP3 IGSF9B RALB ITGB4 MRGPRF STK33 KDM6B PKP3 IRF6 CASP7 HMGA1 SFRP1 DHX32 PRPH2 CISH AMOT IL10RA TET2 DPYS TNFRSF6B PURA ECHDC2 TFAP2A GLB1L3 RASGRP4 SMAGP PCBP3 OVOL1 MATN2 RNF217 FBRS PPP1R14C GALNT12 PRUNE2 BTG1 POLR3G ATP10A PAG1 EPN3 LGSN VAMP5 TEAD4 NEURL1B RASL11B PROM1 SLCO2A1 LAMC3 CACNA1A CFAP92 LTBP3 WNT11 HLA-E CSMD2 EPS8 LGALS1 MAST4 CPO IDNK MYH6 GABRB3 SMPD1 TULP1 MST1 FUT9 TCEA3 PRSS22 RERG NUDT18 EFNB1 TBC1D12 ADAMTS5 HR RHOBTB3 CCDC188 HCAR2 MGAT4C ARID5B SYT1 DDX60L EGLN1 ELF4 PIPOX TMEM163 NRIP1 PNCK NLGN1 ZEB2 FOSL2 CRIP1 TNFAIP3 RAB36 PRSS50 GPC1 JOSD2 GBP2 EFEMP1 DUSP4 BTG2 FBN1 CRYL1 SLC22A5 CDKN1A TRIM38 TEDC1 CLEC1A TSPAN2 ARRDC3 HCFC2 PSD4 EPB41L3 TNFAIP6 SEMA6D KRT19 ARMH4 CHMP4C CCL5 PARD3B GRAMD1C HSD17B8 COMMD3-BMI1 ZNF93 S100A9 PCDH10 PDCD4 SLC5A4 C6orf89 PLA2G7 EFNA1 SCAPER ANO5 SLCO4C1 RRAS2 FXYD3 TMC4 S1PR3 ACP3 SPAG4 AREG TINAGL1 HCAR3 CAV2 ZNF483 CDKN2A F5 GOLGA1 GATA3 LIN37 PRRG4 CALCOCO1 TLL2 SACK1E CADM2 ELF3 KIZ PLAAT5 TRMT44 BTK EYA2 DPP7 GREB1L SMYD2 GPRC5C ZNF441 TUSC1 STRA6 MBNL2 PPP2R2C LYST S100A11 MEDAG B3GNT5 LMNA ENDOU KRT80 BHLHE40 KLHL31 DAPP1 P2RY2 ABHD12B NLGN4X KANK4 SP140L SACK1B LRRC63 HID1 ZNF83 CRTC3 RNASE4 PCDHGA4 PMP22 NRROS MLLT6 DLX6 SEL1L3 IFI6 LGALS3 AASS APOL6 TMEM54 ARHGAP24 SH3TC1 PRKCG AR SERTAD2 SETD7 MME UPK2 APOLD1 SORBS2 SYNE3 LYPD3 SLC25A45 JUNB CTHRC1 MT1X RBBP8NL PPP1R13L SPMIP1 NEBL SYT14 HRCT1 TMEM71 MAB21L3 LRP2 VAV3 KIAA0825 ITPRIPL2 INS-IGF2 ANXA1 IQSEC2 LYPD5 SPAG17 SLC2A1 OAF EML2 ANG NFIL3 TEK CCN1 H6PD TRIM34 CTSO TNRC18 PHLDA3 NRP1 PIGH ABCC2 P2RY6 SOWAHA DPH6 RBM20 FRAT2 DDAH1 ACVRL1 FAM89A LARP7 GRK5 PRKAR2B LUM FOXF1 CLDN4 FBXO32 BMP7 COX4I2 FMN1 MOB3A SOAT1 H1-6 DNAL1 KLRG2 B3GALT5 KAT2B SLC35D1 TMPRSS13 THBS2 ZNF90 SLC6A15 HLX S100A6 CGREF1
Column: ADVS-9-2100031-s001.xlsx-1563247280068112245-Gene_Symbol
Caption: for 1 h at room temperature. For more details in antibodies used, see Table **S5**  Supplemental Table 2  Click here for additional data file

Paper: PMC8787386
